Source: Rummagene, which extracts columns of genes from supplementary tables. Genes are given as human symbols even where the study used another organism, and not in the table's order.

Genes (406): ALX3, ASCL1, ATF4, ATF7, BACH2, BARHL2, BARX1, BATF3, BCL6B, BHLHE22, BHLHE23, BHLHE40, BHLHE41, BSX, CDX1, CDX2, CEBPA, CEBPB, CEBPD, CEBPE, CEBPG, CENPB, CLOCK, CREB1, CREB3, CREB3L1, CTCF, CTCFL, CUX1, CUX2, DBP, DLX6, DMRT3, DUX4, DUXA, E2F1, E2F2, E2F3, E2F4, E2F6, E2F7, E2F8, EBF1, EGR1, EGR2, EGR3, EGR4, EHF, ELF1, ELF3, ELF4, ELF5, ELK1, ELK3, ELK4, EMX1, EMX2, EN1, EN2, EOMES, ERF, ERG, ESR1, ESR2, ESRRB, ESX1, ETS1, ETV1, ETV2, ETV3, ETV4, ETV5, ETV6, EVX1, EVX2, FEV, FIGLA, FLI1, FOS, FOSL1, FOSL2, FOXA1, FOXB1, FOXC1, FOXC2, FOXD1, FOXD2, FOXF2, FOXG1, FOXH1, FOXI1, FOXK1, FOXK2, FOXL1, FOXO3, FOXO4, FOXO6, FOXP1, FOXP2, FOXP3, GATA2, GATA3, GATA5, GATA6, GBX1, GBX2, GCM1, GCM2, GLI2, GLIS1, GLIS2, GLIS3, GMEB2, GRHL1, GRHL2, GSC, GSC2, GSX1, GSX2, HES5, HES7, HESX1, HEY1, HEY2, HIC2, HIF1A, HINFP, HLF, HLTF, HMBOX1, HNF1A, HNF1B, HNF4G, HOXA10, HOXA13, HOXA2, HOXA5, HOXB13, HOXB2, HOXB3, HOXC10, HOXC11, HOXC12, HOXC13, HOXD11, HOXD12, HOXD13, HSF1, HSF2, HSF4, ID4, INSM1, IRF1, IRF2, IRF3, IRF4, IRF5, IRF7, IRF8, IRF9, ISL2, ISX, JDP2, JUN, JUNB, JUND, KLF13, KLF14, KLF16, KLF4, KLF5, KLF9, LBX1, LBX2, LEF1, LHX2, LHX6, LHX9, LIN54, LMX1A, LMX1B, MAFF, MAFG, MAFK, MAX, MEF2A, MEF2B, MEF2C, MEF2D, MEIS1, MEIS2, MEIS3, MEOX1, MEOX2, MGA, MITF, MIXL1, MLX, MLXIPL, MNT, MNX1, MSC, MSX1, MSX2, MTF1, MXI1, MYB, MYBL1, MYBL2, MYC, MYCN, MYF6, MZF1, NEUROD1, NEUROD2, NEUROG2, NFAT5, NFATC1, NFATC2, NFATC3, NFE2, NFIA, NFIC, NFIL3, NFIX, NFKB1, NFKB2, NFYA, NFYB, NHLH1, NKX2-3, NKX2-8, NKX3-2, NKX6-1, NKX6-2, NOTO, NR1H4, NR2C2, NR2F1, NR2F2, NR3C1, NR3C2, NR4A1, NR4A2, NRF1, NRL, OLIG1, OLIG2, OLIG3, ONECUT1, ONECUT2, ONECUT3, OTX1, OTX2, PAX1, PAX3, PAX4, PAX5, PAX7, PAX9, PBX1, PBX2, PBX3, PDX1, PHOX2A, PITX3, PKNOX1, PKNOX2, PLAG1, POU1F1, POU2F1, POU2F2, POU3F1, POU3F2, POU3F3, POU3F4, POU4F1, POU4F2, POU4F3, POU5F1, POU5F1B, POU6F1, POU6F2, PPARG, PRDM1, PROP1, PROX1, PRRX1, RARA, RAX, RAX2, RBPJ, REL, RELA, RELB, REST, RFX2, RFX3, RFX4, RFX5, RHOXF1, RORA, RORB, RORC, RREB1, RUNX1, RUNX2, RUNX3, RXRB, RXRG, SCRT1, SCRT2, SHOX, SIX1, SIX2, SMAD3, SNAI2, SOX10, SOX13, SOX15, SOX21, SOX4, SOX8, SOX9, SP1, SP2, SP3, SP4, SP8, SPDEF, SPI1, SPIB, SPIC, SREBF1, SREBF2, SRF, SRY, STAT1, STAT3, TBP, TBR1, TBX1, TBX15, TBX19, TBX2, TBX20, TBX21, TBX4, TBX5, TBXT, TCF3, TCF4, TCF7L1, TCF7L2, TEAD1, TEAD2, TEAD3, TEAD4, TEF, TFAP2A, TFAP2B, TFAP2C, TFAP4, TFCP2, TFDP1, TFE3, TFEB, TFEC, TGIF1, TGIF2, THAP1, TP53, TP63, TP73, TWIST1, UNCX, USF1, USF2, VAX1, VAX2, VDR, VENTX, VSX1, VSX2, XBP1, YY1, YY2, ZBED1, ZBTB18, ZBTB33, ZBTB7A, ZBTB7B, ZBTB7C, ZEB1, ZIC1, ZIC3, ZIC4, ZNF143, ZNF24, ZNF263, ZNF282, ZNF354C, ZNF384, ZNF410, ZNF740, ZSCAN4
Column: pone.0215495.s003.xlsx-Enrichment-Transcription_Factor_Name; pone.0215495.s005.xlsx-Enrichment-Transcription_Factor_Name
Caption: TF is over-represented and less than zero if under-represented. Underlying data are provided in **S1 Data**  Breast cancer enrichment data.IRGs down-regulated in metastases, background genes, CiiiDER enrichment results and analysis times are provided.(XLSX)  Click here for additional data file

Genes (2392): A3GALT2, AADACL3, AADACL4, AAK1, ABCA4, ABCB10, ABCD3, ABCG5, ABCG8, ABHD1, ABL2, ACADM, ACAP3, ACBD3, ACBD6, ACKR1, ACOT11, ACOT7, ACP1, ACP6, ACTA1, ACTG2, ACTL8, ACTN2, ACTR2, ACTRT2, ACYP2, ADAM15, ADAM17, ADAM30, ADAMTS4, ADAMTSL4, ADAR, ADCY10, ADCY3, ADD2, ADGRB2, ADGRF3, ADGRL2, ADGRL4, ADI1, ADIPOR1, ADORA1, ADPRS, ADSS2, AFTPH, AGBL4, AGBL5, AGL, AGMAT, AGO1, AGO3, AGO4, AGRN, AGT, AGTRAP, AHCTF1, AHCYL1, AHDC1, AIDA, AIM2, AIRIM, AJAP1, AK2, AK4, AK5, AKIRIN1, AKNAD1, AKR1A1, AKR7A2, AKR7A3, AKT3, ALDH4A1, ALDH9A1, ALG14, ALG6, ALK, ALKAL2, ALLC, ALMS1, ALPL, ALX3, AMIGO1, AMPD1, AMPD2, AMY1A, AMY1B, AMY1C, AMY2A, AMY2B, ANGEL2, ANGPTL1, ANGPTL3, ANGPTL7, ANKRD13C, ANKRD34A, ANKRD35, ANKRD45, ANKRD53, ANKRD65, ANP32E, ANTXR1, ANXA4, ANXA9, AP4B1, APCS, APH1A, APLF, APOA2, APOB, APOBEC4, AQP10, ARF1, ARHGAP25, ARHGAP29, ARHGAP30, ARHGEF10L, ARHGEF11, ARHGEF16, ARHGEF19, ARHGEF2, ARHGEF33, ARID1A, ARID4B, ARL8A, ARMH1, ARNT, ARPC5, ARTN, ARV1, ASAP2, ASAP3, ASB17, ASCL5, ASH1L, ASPM, ASPRV1, ASTN1, ASXL2, ATAD2B, ATAD3A, ATAD3B, ATAD3C, ATF3, ATF6, ATG4C, ATL2, ATOH8, ATP13A2, ATP1A1, ATP1A2, ATP1A4, ATP1B1, ATP2B4, ATP5IF1, ATP5PB, ATP6V0B, ATP6V1B1, ATP6V1C2, ATP6V1E2, ATP6V1G3, ATP8B2, ATPAF1, ATRAID, ATXN7L2, AUNIP, AUP1, AURKAIP1, AVPR1B, AXDND1, AZIN2, B3GALNT2, B3GALT2, B3GALT6, B3GNT2, B4GALT2, B4GALT3, BABAM2, BARHL2, BATF3, BCAN, BCAR3, BCAS2, BCL10, BCL11A, BCL2L15, BCL9, BEND5, BEST4, BGLAP, BIRC6, BLZF1, BMP10, BMP8A, BMP8B, BNIPL, BOLA1, BOLA3, BPNT1, BRDT, BRINP2, BRINP3, BROX, BSDC1, BSND, BTBD19, BTBD8, BTF3L4, BTG2, C1D, C1QA, C1QB, C1QC, C1QTNF12, C1orf105, C1orf115, C1orf116, C1orf122, C1orf141, C1orf146, C1orf159, C1orf162, C1orf167, C1orf174, C1orf185, C1orf198, C1orf21, C1orf210, C1orf216, C1orf226, C1orf35, C1orf50, C1orf52, C1orf53, C1orf54, C1orf56, C1orf74, C1orf87, C1orf94, C2CD4D, C2orf42, C2orf68, C2orf78, C4BPA, C4BPB, C8A, C8B, CA14, CA6, CACHD1, CACNA1E, CACNA1S, CACYBP, CAD, CADM3, CALM2, CALML6, CAMK1G, CAMK2N1, CAMKMT, CAMSAP2, CAMTA1, CAP1, CAPG, CAPN13, CAPN14, CAPN2, CAPN8, CAPN9, CAPZA1, CAPZB, CASP9, CASQ1, CASQ2, CASZ1, CATSPER4, CATSPERE, CC2D1B, CCDC121, CCDC142, CCDC17, CCDC18, CCDC181, CCDC185, CCDC190, CCDC24, CCDC27, CCDC28B, CCDC30, CCDC85A, CCDC88A, CCN1, CCNL2, CCSAP, CCT3, CCT4, CCT7, CD101, CD160, CD164L2, CD1A, CD1B, CD1C, CD1D, CD1E, CD2, CD207, CD244, CD247, CD34, CD46, CD48, CD52, CD53, CD55, CD58, CD5L, CD84, CDA, CDC14A, CDC20, CDC42, CDC42BPA, CDC42EP3, CDC42SE1, CDC7, CDC73, CDCA8, CDCP2, CDK11A, CDK11B, CDK18, CDKL4, CDKN2C, CEBPZ, CEBPZOS, CELA2A, CELA2B, CELA3A, CELA3B, CELF3, CELSR2, CENPA, CENPF, CENPL, CENPO, CENPS, CENPS-CORT, CEP104, CEP170, CEP350, CEP68, CEP85, CEPT1, CERS2, CFAP107, CFAP126, CFAP141, CFAP144, CFAP276, CFAP36, CFAP45, CFAP57, CFAP74, CFH, CFHR1, CFHR2, CFHR3, CFHR4, CFHR5, CGN, CGREF1, CHAC2, CHD1L, CHD5, CHI3L1, CHI3L2, CHIA, CHIT1, CHML, CHRM3, CHRNB2, CHTOP, CIART, CIB4, CIMAP2, CIMAP3, CIMIP2C, CIMIP5, CIMIP6, CIROZ, CITED4, CKS1B, CLCA1, CLCA2, CLCA4, CLCC1, CLCN6, CLCNKA, CLCNKB, CLDN19, CLEC4F, CLHC1, CLIC4, CLIP4, CLK2, CLSPN, CLSTN1, CMPK1, CMPK2, CNIH3, CNIH4, CNKSR1, CNN3, CNR2, CNRIP1, CNST, CNTN2, COA6, COA7, COG2, COL11A1, COL16A1, COL24A1, COL8A2, COL9A2, COLEC11, COLGALT2, COMMD1, COP1, COPA, COQ8A, CORT, COX20, COX7A2L, CPLANE2, CPSF3, CPT2, CPTP, CR1, CR1L, CR2, CRABP2, CRB1, CRCT1, CREB3L4, CREG1, CRIM1, CRIPT, CRNN, CROCC, CRP, CRTC2, CRYBG2, CRYZ, CSDE1, CSF1, CSF3R, CSMD2, CSRP1, CTBS, CTH, CTNNA2, CTNNBIP1, CTPS1, CTRC, CTSE, CTSK, CTSS, CTTNBP2NL, CYB561D1, CYB5R1, CYB5R5, CYP1B1, CYP26B1, CYP2J2, CYP4A11, CYP4A22, CYP4B1, CYP4X1, CYP4Z1, CYRIA, CYS1, CZIB, DAB1, DAP3, DARS2, DBT, DCAF6, DCAF8, DCDC2B, DCDC2C, DCLRE1B, DCST1, DCST2, DCTN1, DDAH1, DDI2, DDOST, DDR2, DDX1, DDX20, DDX59, DEDD, DEGS1, DEMA1, DENND1B, DENND2C, DENND2D, DENND4B, DEPDC1, DESI2, DFFA, DFFB, DGUOK, DHCR24, DHDDS, DHRS3, DHX57, DHX9, DIO1, DIPK1A, DIRAS3, DISC1, DISP1, DISP3, DLGAP3, DMAP1, DMBX1, DMRTA2, DMRTB1, DNAAF10, DNAH14, DNAH6, DNAI3, DNAI4, DNAJB4, DNAJC11, DNAJC16, DNAJC27, DNAJC5G, DNAJC6, DNAJC8, DNALI1, DNASE2B, DNM3, DNMT3A, DNTTIP2, DOCK7, DOK1, DPH2, DPH5, DPM3, DPT, DPY30, DPYD, DPYSL5, DQX1, DR1, DRAM2, DRAXIN, DRC1, DRC8, DSTYK, DTL, DTNB, DUSP10, DUSP11, DUSP12, DUSP23, DVL1, DYNC2LI1, DYNLT4, DYNLT5, DYRK3, DYSF, E2F2, E2F6, EBNA1BP2, ECE1, ECHDC2, ECM1, EDARADD, EDEM3, EDN2, EEIG2, EFCAB14, EFCAB7, EFEMP1, EFHD2, EFNA1, EFNA3, EFNA4, EFNA4-EFNA3, EFR3B, EGLN1, EGR4, EHBP1, EHD3, EIF2AK2, EIF2B3, EIF2B4, EIF2D, EIF3I, EIF4G3, EIPR1, ELAPOR1, ELAVL4, ELF3, ELK4, ELMOD3, ELOA, ELOVL1, EMC1, EMILIN1, EML4, EML6, EMX1, ENAH, ENO1, ENSA, ENTREP3, EPAS1, EPB41, EPCAM, EPHA10, EPHA2, EPHA8, EPHB2, EPHX1, EPHX4, EPRS1, EPS15, EPS8L3, ERI3, ERICH3, ERLEC1, ERMAP, ERO1B, ERRFI1, ESPN, ESRRG, ETAA1, ETNK2, ETV3, ETV3L, EVA1A, EVA1B, EVI5, EXO1, EXO5, EXOC6B, EXOC8, EXOSC10, EXTL1, EXTL2, EYA3, F11R, F13B, F3, F5, FAAH, FAAP20, FABP3, FAF1, FAM110C, FAM110D, FAM131C, FAM151A, FAM161A, FAM163A, FAM167B, FAM177B, FAM20B, FAM228A, FAM228B, FAM229A, FAM43B, FAM76A, FAM78B, FAM89A, FANCL, FASLG, FBLIM1, FBXO11, FBXO2, FBXO28, FBXO41, FBXO42, FBXO44, FBXO48, FBXO6, FCAMR, FCER1A, FCER1G, FCGR1A, FCGR2A, FCGR2B, FCGR3A, FCGR3B, FCMR, FCN3, FCRL1, FCRL2, FCRL3, FCRL4, FCRL5, FCRL6, FCRLA, FCRLB, FDPS, FEZ2, FGGY, FGR, FH, FHAD1, FHL3, FIGLA, FIRRM, FKBP1B, FLAD1, FLG, FLG2, FLVCR1, FMN2, FMO1, FMO2, FMO3, FMO4, FMO5, FMOD, FNBP1L, FNDC10, FNDC4, FNDC5, FNDC7, FOSL2, FOXD2, FOXD3, FOXE3, FOXJ3, FOXN2, FOXO6, FPGT, FPGT-TNNI3K, FRRS1, FSAF1, FSHR, FUBP1, FUCA1, FYB2, G0S2, GABPB2, GABRD, GADD45A, GALE, GALM, GALNT14, GALNT2, GAREM2, GARIN4, GATAD2B, GBA1, GBP1, GBP2, GBP3, GBP4, GBP5, GBP6, GBP7, GCFC2, GCKR, GCLM, GCSAML, GDAP2, GDF7, GEMIN6, GEN1, GFI1, GFPT1, GGCX, GGPS1, GIPC2, GJA4, GJA5, GJA8, GJA9, GJB3, GJB4, GJB5, GJC2, GKN1, GKN2, GLIS1, GLMN, GLMP, GLRX2, GLUL, GMCL1, GMEB1, GNAI3, GNAT2, GNB1, GNG12, GNG4, GNG5, GNL2, GNLY, GNPAT, GOLPH3L, GOLT1A, GON4L, GORAB, GPA33, GPATCH11, GPATCH2, GPATCH3, GPATCH4, GPBP1L1, GPHRA, GPHRB, GPN1, GPN2, GPR137B, GPR153, GPR157, GPR161, GPR25, GPR3, GPR37L1, GPR52, GPR61, GPR75, GPR88, GPSM2, GPX7, GREB1, GREM2, GRHL1, GRHL3, GRIK3, GSTM1, GSTM2, GSTM3, GSTM4, GSTM5, GTF2A1L, GTF2B, GTF3C2, GUCA2A, GUCA2B, GUK1, H2AC20, H2AC21, H2AC25, H2BC18, H2BC21, H2BC26, H3-3A, H3-4, H3C13, H3C14, H3C15, H4C14, H4C15, H6PD, HAAO, HADHA, HADHB, HAO2, HAPLN2, HAX1, HCN3, HCRTR1, HDAC1, HDGF, HEATR1, HEATR5B, HECTD3, HENMT1, HES2, HES3, HES4, HES5, HEYL, HFM1, HHAT, HHIPL2, HIPK1, HIVEP3, HJV, HK2, HLX, HMCN1, HMGB4, HMGCL, HMGCS2, HMGN2, HNRNPCL1, HNRNPCL2, HNRNPCL3, HNRNPCL4, HNRNPLL, HNRNPR, HNRNPU, HOOK1, HORMAD1, HP1BP3, HPCA, HPCAL1, HPCAL4, HPDL, HRNR, HS1BP3, HS2ST1, HSD11B1, HSD17B7, HSD3B1, HSD3B2, HSPA6, HSPB7, HSPG2, HTR1D, HTR6, HTRA2, HYI, IAH1, IARS2, IBA57, ICMT, ID2, ID3, IER5, IFFO2, IFI16, IFI44, IFI44L, IFI6, IFNLR1, IFT172, IFT25, IGFN1, IGSF21, IGSF3, IGSF8, IGSF9, IKBKE, IL10, IL12RB2, IL19, IL20, IL22RA1, IL23R, IL24, IL6R, ILDR2, ILF2, INAVA, INKA2, INO80B, INPP5B, INSL5, INSRR, INTS11, INTS3, INTS7, IPO13, IPO9, IQCC, IQGAP3, IRF2BP2, IRF6, ISG15, ISG20L2, ITGA10, ITGB1BP1, ITGB3BP, ITLN1, ITLN2, ITPKB, ITSN2, IVL, IVNS1ABP, JAK1, JMJD4, JTB, JUN, KANK4, KAZN, KCMF1, KCNA10, KCNA2, KCNA3, KCNAB2, KCNC4, KCND3, KCNF1, KCNG3, KCNH1, KCNJ10, KCNJ9, KCNK1, KCNK12, KCNK2, KCNK3, KCNN3, KCNQ4, KCNS3, KCNT2, KCTD3, KDF1, KDM1A, KDM4A, KDM5B, KHDC4, KHDRBS1, KHK, KIAA0040, KIAA0319L, KIAA1614, KIAA2013, KIDINS220, KIF14, KIF17, KIF1B, KIF21B, KIF26B, KIF2C, KIF3C, KIFAP3, KIRREL1, KISS1, KLF11, KLF17, KLHDC7A, KLHDC8A, KLHDC9, KLHL12, KLHL17, KLHL20, KLHL21, KLHL27, KLHL29, KMO, KNCN, KPLCE, KPNA6, KPRP, KRTCAP2, KRTCAP3, KTI12, KYAT3, L1TD1, LACTBL1, LAD1, LAMB3, LAMC1, LAMC2, LAMTOR2, LAMTOR5, LAPTM4A, LAPTM5, LAX1, LBH, LBR, LBX2, LCE1A, LCE1B, LCE1C, LCE1D, LCE1E, LCE1F, LCE2A, LCE2B, LCE2C, LCE2D, LCE3A, LCE3B, LCE3C, LCE3D, LCE3E, LCE4A, LCE5A, LCE6A, LCK, LCLAT1, LDAH, LDLRAD1, LDLRAD2, LDLRAP1, LEFTY1, LEFTY2, LELP1, LEMD1, LENEP, LEPR, LEPROT, LGALS8, LGALSL, LGR6, LHCGR, LHX4, LHX8, LHX9, LIN28A, LIN9, LINGO4, LIX1L, LMNA, LMO4, LMOD1, LMX1A, LORICRIN, LOXL3, LPAR3, LPGAT1, LPIN1, LRATD1, LRIF1, LRIG2, LRP8, LRPPRC, LRRC38, LRRC39, LRRC40, LRRC41, LRRC42, LRRC47, LRRC52, LRRC53, LRRC7, LRRC71, LRRC8B, LRRC8C, LRRC8D, LRRIQ3, LRRN2, LRRTM1, LRRTM4, LSM10, LTAP1, LTBP1, LURAP1, LUZP1, LY9, LYPD8, LYPLA2, LYPLAL1, LYSMD1, LYST, LZIC, M1AP, MAB21L3, MACF1, MACO1, MAD2L2, MAEL, MAGI3, MAGOH, MAN1A2, MAN1C1, MANEAL, MAP10, MAP1LC3C, MAP3K21, MAP3K6, MAP4K3, MAP7D1, MAPKAPK2, MAPRE3, MARCKSL1, MARK1, MASP2, MAST2, MAT2A, MATN1, MATN3, MBOAT2, MCEE, MCFD2, MCL1, MCOLN2, MCOLN3, MDH1, MDM4, MEAF6, MECR, MED18, MED8, MEF2D, MEGF6, MEIS1, MEMO1, METTL13, METTL18, METTL25B, MEX3A, MFAP2, MFN2, MFSD2A, MFSD2B, MGST3, MIA3, MIB2, MICOS10, MIER1, MIGA1, MIIP, MINDY1, MIXL1, MKNK1, MLLT11, MMACHC, MMEL1, MMP23B, MNDA, MNMIP1, MOB1A, MOB3C, MOGS, MORN1, MORN2, MOV10, MPC2, MPHOSPH10, MPL, MPV17, MPZ, MPZL1, MR1, MROH7, MROH9, MRPL19, MRPL20, MRPL24, MRPL33, MRPL37, MRPL53, MRPL55, MRPL9, MRPS14, MRPS15, MRPS21, MRTO4, MSGN1, MSH2, MSH4, MSH6, MSTO1, MT1HL1, MTA3, MTARC1, MTARC2, MTF1, MTF2, MTFR1L, MTHFD2, MTHFR, MTIF2, MTMR11, MTOR, MTR, MTX1, MUC1, MUL1, MUTYH, MXD1, MXRA8, MYBPH, MYBPHL, MYCBP, MYCL, MYCN, MYOC, MYOG, MYOM3, MYSM1, MYT1L, NADK, NAGK, NASP, NAT8, NAV1, NAXE, NBAS, NBPF1, NBPF10, NBPF11, NBPF12, NBPF14, NBPF15, NBPF19, NBPF20, NBPF26, NBPF3, NBPF4, NBPF6, NBPF9, NCDN, NCF2, NCMAP, NCOA1, NCSTN, NDC1, NDUFAF7, NDUFS2, NDUFS5, NECAP2, NECTIN4, NEGR1, NEK2, NEK7, NENF, NES, NEXN, NFASC, NFIA, NFU1, NFYC, NGF, NHLH1, NHLH2, NHSL3, NIBAN1, NID1, NIPAL3, NIT1, NKAIN1, NLRC4, NLRP3, NME7, NMNAT1, NMNAT2, NOC2L, NOL10, NOL9, NOS1AP, NOTCH2, NOTCH2NLA, NOTO, NPHP4, NPHS2, NPL, NPPA, NPPB, NPR1, NR0B2, NR1I3, NR5A2, NRAS, NRBP1, NRDC, NRXN1, NSL1, NSUN4, NT5C1A, NT5C1B, NT5C1B-RDH14, NTMT2, NTNG1, NTPCR, NTRK1, NTSR2, NUAK2, NUCKS1, NUDC, NUDT17, NUF2, NUP133, NUP210L, NVL, OAZ3, OBSCN, ODC1, ODF2L, ODR4, OLFM3, OLFML2B, OLFML3, OMA1, OPN3, OPRD1, OPTC, OR10J1, OR10J5, OR10K1, OR10K2, OR10R2, OR10T2, OR10Z1, OR11L1, OR13G1, OR14A16, OR14A2, OR14C36, OR14I1, OR14K1, OR1C1, OR2AJ1, OR2AK2, OR2B11, OR2C3, OR2G2, OR2G3, OR2G6, OR2L13, OR2L2, OR2L3, OR2L5, OR2M2, OR2M3, OR2M4, OR2M5, OR2M7, OR2T1, OR2T10, OR2T12, OR2T2, OR2T27, OR2T29, OR2T3, OR2T33, OR2T34, OR2T35, OR2T4, OR2T5, OR2T6, OR2T7, OR2T8, OR2W3, OR6F1, OR6K2, OR6K3, OR6K6, OR6N1, OR6N2, OR6P1, OR6Y1, ORC1, OSBPL9, OSCP1, OSR1, OST4, OTOF, OTUD3, OTUD7B, OTX1, OVGP1, OXCT2, OXER1, P3H1, P3R3URF, P3R3URF-PIK3R3, PABPC4, PACC1, PADI1, PADI2, PADI3, PADI4, PADI6, PAFAH2, PAIP2B, PALMD, PANK4, PAPOLG, PAPPA2, PAQR6, PAQR7, PARK7, PARP1, PARS2, PATJ, PAX7, PBX1, PBXIP1, PCARE, PCBP1, PCGF1, PCNX2, PCP4L1, PCSK9, PCYOX1, PDC, PDE4B, PDE4DIP, PDIA6, PDIK1L, PDPN, PDZK1, PDZK1IP1, PEA15, PEAR1, PEF1, PELI1, PER3, PERM1, PEX10, PEX11B, PEX13, PEX14, PEX19, PFDN2, PFKFB2, PFN4, PGBD2, PGBD5, PGD, PGLYRP3, PGLYRP4, PGM1, PHACTR4, PHC2, PHF13, PHGDH, PHLDA3, PHTF1, PI4KB, PIAS3, PIGC, PIGF, PIGK, PIGM, PIGR, PIGV, PIK3C2B, PIK3CD, PIK3R3, PINK1, PIP5K1A, PITHD1, PKDCC, PKLR, PKN2, PKP1, PLA2G2A, PLA2G2C, PLA2G2D, PLA2G2E, PLA2G2F, PLA2G4A, PLA2G5, PLB1, PLCH2, PLD5, PLEK, PLEKHA6, PLEKHG5, PLEKHH2, PLEKHM2, PLEKHN1, PLEKHO1, PLK3, PLOD1, PLPP3, PLPPR4, PLPPR5, PLXNA2, PM20D1, PMF1, PMF1-BGLAP, PMVK, PNO1, PNPT1, PNRC2, PODN, POGK, POGZ, POLE4, POLR1A, POLR3C, POLR3GL, POMC, POMGNT1, POU2F1, POU3F1, PPCS, PPFIA4, PPIAL4A, PPIAL4E, PPIAL4F, PPIAL4G, PPIAL4H, PPIE, PPIH, PPM1B, PPM1G, PPM1J, PPOX, PPP1CB, PPP1R12B, PPP1R15B, PPP1R21, PPP1R8, PPP2R5A, PPP3R1, PPP4R3B, PPT1, PRADC1, PRAMEF1, PRAMEF10, PRAMEF11, PRAMEF12, PRAMEF14, PRAMEF15, PRAMEF17, PRAMEF18, PRAMEF19, PRAMEF2, PRAMEF20, PRAMEF25, PRAMEF26, PRAMEF27, PRAMEF4, PRAMEF5, PRAMEF6, PRAMEF7, PRAMEF8, PRAMEF9, PRCC, PRDM16, PRDM2, PRDX1, PRDX6, PREB, PRELP, PREPL, PRG4, PRKAA2, PRKAB2, PRKACB, PRKCE, PRKCZ, PRKD3, PRMT6, PROK1, PROKR1, PROX1, PRPF3, PRPF38A, PRPF38B, PRR30, PRR9, PRRC2C, PRRX1, PRSS38, PRUNE1, PRXL2B, PSEN2, PSMA5, PSMB2, PSMB4, PSMD4, PSME4, PSRC1, PTAFR, PTBP2, PTCH2, PTGER3, PTGFR, PTGFRN, PTGS2, PTP4A2, PTPN14, PTPN22, PTPN7, PTPRC, PTPRF, PTPRU, PTRHD1, PUM1, PUM2, PUS10, PUSL1, PXDN, PYCR2, PYGO2, PYHIN1, QPCT, QSOX1, RAB10, RAB11FIP5, RAB13, RAB1A, RAB25, RAB29, RAB3B, RAB3GAP2, RAB42, RAB4A, RAB7B, RABGAP1L, RABGGTB, RABIF, RAD51AP2, RAD54L, RALGPS2, RAP1A, RAP1GAP, RASAL2, RASGRP3, RASSF5, RAVER2, RBBP4, RBBP5, RBKS, RBM15, RBM34, RBM8A, RBMXL1, RBP7, RC3H1, RCAN3, RCC1, RCC2, RCOR3, RCSD1, RD3, RDH14, REG1A, REG1B, REG3A, REG3G, REG4, REL, REN, RER1, RERE, RETSAT, RFX5, RGL1, RGS1, RGS13, RGS16, RGS18, RGS2, RGS21, RGS4, RGS5, RGS7, RGS8, RGSL1, RHBDL2, RHBG, RHCE, RHD, RHEX, RHOB, RHOC, RHOQ, RHOU, RIIAD1, RIMKLA, RIMS3, RIT1, RLF, RMDN2, RNASEH1, RNASEL, RNF11, RNF115, RNF144A, RNF181, RNF186, RNF187, RNF19B, RNF2, RNF207, RNF220, RNF223, RNPC3, RNPEP, RO60, ROCK2, ROR1, RORC, RPA2, RPAP2, RPE65, RPF1, RPL11, RPL22, RPL5, RPRD2, RPS27, RPS27A, RPS6KA1, RPS6KC1, RPS7, RPS8, RPTN, RRAGC, RRM2, RRP15, RSAD2, RSBN1, RSPO1, RSRP1, RTCA, RTKN, RTN4, RUMY1, RUMY2, RUMY3, RUMY4, RUNX3, RUSC1, RWDD3, RXFP4, RXRG, RYR2, S100A1, S100A10, S100A11, S100A12, S100A13, S100A14, S100A16, S100A2, S100A3, S100A4, S100A5, S100A6, S100A7, S100A7A, S100A8, S100A9, S100PBP, S1PR1, SAMD11, SAMD13, SANBR, SARS1, SASS6, SCAMP3, SCCPDH, SCMH1, SCNN1D, SCP2, SCYL3, SDC1, SDC3, SDCCAG8, SDE2, SDF4, SDHB, SDHC, SEC16B, SEC22B, SELE, SELENBP1, SELENOF, SELENOI, SELENON, SELL, SELP, SEMA4A, SEMA4F, SEMA6C, SERBP1, SERINC2, SERPINC1, SERTAD2, SERTAD4, SESN2, SETDB1, SETSIP, SF3A3, SF3B4, SF3B6, SFN, SFPQ, SFT2D2, SFTPB, SFXN5, SGIP1, SH2D1B, SH2D2A, SH2D5, SH2D6, SH3BGRL3, SH3BP5L, SH3GLB1, SH3YL1, SHC1, SHCBP1L, SHE, SHISA4, SHISAL2A, SIKE1, SIPA1L2, SIX2, SIX3, SKI, SLAMF1, SLAMF6, SLAMF7, SLAMF8, SLAMF9, SLC16A1, SLC16A4, SLC19A2, SLC1A4, SLC1A7, SLC22A15, SLC25A24, SLC25A33, SLC25A34, SLC25A44, SLC26A9, SLC27A3, SLC2A1, SLC2A5, SLC2A7, SLC30A1, SLC30A10, SLC30A2, SLC30A3, SLC30A6, SLC30A7, SLC35A3, SLC35D1, SLC35E2B, SLC35F3, SLC35F6, SLC39A1, SLC3A1, SLC41A1, SLC44A3, SLC44A5, SLC45A1, SLC45A3, SLC4A1AP, SLC4A5, SLC50A1, SLC5A6, SLC5A9, SLC60A1, SLC66A1, SLC66A3, SLC6A17, SLC6A9, SLC71A1, SLC8A1, SLC9A1, SLC9C2, SLFNL1, SMAP2, SMC6, SMCP, SMG5, SMG7, SMIM1, SMIM12, SMPDL3B, SMYD2, SMYD3, SMYD5, SNAP47, SNAPIN, SNIP1, SNRNP27, SNRNP40, SNRPE, SNRPG, SNTG2, SNX17, SNX27, SNX7, SOAT1, SOCS5, SORT1, SOS1, SOX11, SOX13, SPAG17, SPAST, SPATA17, SPATA21, SPATA31H1, SPATA45, SPATA46, SPATA6, SPDYA, SPEN, SPMIP3, SPOCD1, SPR, SPRED2, SPRR1A, SPRR1B, SPRR2A, SPRR2B, SPRR2D, SPRR2E, SPRR2F, SPRR2G, SPRR3, SPRR4, SPRTN, SPSB1, SPTA1, SPTBN1, SRARP, SRBD1, SRD5A2, SRGAP2, SRGAP2B, SRGAP2C, SRM, SRP9, SRRM1, SRSF10, SRSF11, SRSF4, SRSF7, SSBP3, SSR2, SSU72, SSX2IP, ST3GAL3, ST3GAL5, ST6GALNAC3, ST6GALNAC5, ST7L, STAMBP, STIL, STK40, STMN1, STON1, STON1-GTF2A1L, STPG1, STPG4, STRIP1, STRN, STUM, STX12, STX6, STXBP3, STYXL2, SUCLG1, SUCO, SULT6B1, SUPT7L, SUSD4, SV2A, SVBP, SWT1, SYCP1, SYDE2, SYF2, SYNC, SYPL2, SYT11, SYT14, SYT2, SYT6, SYTL1, SZRD1, SZT2, TACR1, TACSTD2, TADA1, TAF12, TAF13, TAF1A, TAF1B, TAF5L, TAFA3, TAGLN2, TAL1, TARBP1, TARDBP, TARS2, TAS1R1, TAS1R2, TAS1R3, TATDN3, TBX15, TBX19, TCEA3, TCEANC2, TCF23, TCF7L1, TCHH, TCHHL1, TDRD10, TDRD15, TDRD5, TDRKH, TEDDM1, TEKT2, TENT5B, TENT5C, TESK2, TET3, TEX261, TEX35, TEX38, TEX46, TFAP2E, TFB2M, TGFA, TGFB2, TGFBR3, TGOLN2, THADA, THAP3, THBS3, THEM4, THEM5, THEMIS2, THRAP3, THUMPD2, TIA1, TIE1, TIMCC, TIMM17A, TINAGL1, TIPE2, TIPRL, TLCD4, TLCD4-RWDD3, TLR5, TLX2, TM2D1, TMCC2, TMCO1, TMCO2, TMCO4, TMED5, TMEM125, TMEM150A, TMEM167B, TMEM17, TMEM178A, TMEM18, TMEM183A, TMEM200B, TMEM201, TMEM214, TMEM222, TMEM234, TMEM240, TMEM278, TMEM35B, TMEM39B, TMEM50A, TMEM51, TMEM52, TMEM53, TMEM54, TMEM59, TMEM61, TMEM63A, TMEM69, TMEM79, TMEM81, TMEM82, TMEM9, TMIGD3, TMOD4, TMSB10, TNFRSF14, TNFRSF18, TNFRSF1B, TNFRSF25, TNFRSF4, TNFRSF8, TNFRSF9, TNFSF18, TNFSF4, TNN, TNNI1, TNNI3K, TNNT2, TNR, TOE1, TOGARAM2, TOMM20, TOMM40L, TOR1AIP1, TOR1AIP2, TOR3A, TP53BP2, TP53I3, TP73, TPM3, TPO, TPR, TPRG1L, TPRKB, TRABD2A, TRABD2B, TRAF3IP3, TRAF5, TRAPPC12, TRAPPC3, TRIB2, TRIM11, TRIM17, TRIM33, TRIM45, TRIM46, TRIM54, TRIM58, TRIM62, TRIM63, TRIM67, TRIT1, TRMT13, TRMT1L, TRMT61B, TRNAU1AP, TRNP1, TSACC, TSEN15, TSHB, TSLIG1, TSLIG3A, TSNAX, TSPAN1, TSPAN2, TSPYL6, TSSK3, TSTD1, TTC13, TTC22, TTC24, TTC27, TTC31, TTC32, TTC34, TTC39A, TTC4, TTC7A, TTF2, TTLL10, TTLL7, TUFT1, TUT4, TXLNA, TXNDC12, TXNIP, TYW3, UAP1, UBAP2L, UBE2J2, UBE2Q1, UBE2T, UBE2U, UBE4B, UBIAD1, UBL4B, UBQLN4, UBR4, UBXN10, UBXN11, UBXN2A, UCHL5, UCK2, UCN, UFC1, UGP2, UHMK1, UQCRH, UQCRHL, URB2, UROD, USF1, USH2A, USP1, USP21, USP24, USP33, USP34, USP39, USP48, UTP11, UTP25, UTS2, VAMP3, VAMP4, VAMP5, VAMP8, VANGL1, VANGL2, VASH2, VAV3, VAX2, VCAM1, VHLL, VIT, VPS13D, VPS45, VPS54, VPS72, VRK2, VSIG8, VSNL1, VTCN1, VWA1, VWA5B1, WARS2, WASF2, WBP1, WDCP, WDPCP, WDR26, WDR3, WDR35, WDR43, WDR47, WDR54, WDR64, WDR77, WDTC1, WLS, WNT2B, WNT3A, WNT4, WNT9A, WRAP73, XCL1, XCL2, XDH, XKR8, XPO1, XPR1, YARS1, YBX1, YIPF1, YIPF4, YOD1, YPEL5, YRDC, YTHDF2, YWHAQ, YY1AP1, ZBED6, ZBTB17, ZBTB18, ZBTB37, ZBTB40, ZBTB41, ZBTB48, ZBTB7B, ZBTB8A, ZBTB8B, ZC3H11A, ZC3H12A, ZCCHC17, ZDHHC18, ZFP36L2, ZFP69, ZFP69B, ZFYVE9, ZMPSTE24, ZMYM1, ZMYM4, ZMYM6, ZMYND12, ZNF124, ZNF281, ZNF326, ZNF362, ZNF436, ZNF496, ZNF512, ZNF513, ZNF593, ZNF638, ZNF644, ZNF648, ZNF669, ZNF670, ZNF672, ZNF678, ZNF683, ZNF684, ZNF687, ZNF691, ZNF692, ZNF695, ZNF697, ZNHIT6, ZP4, ZRANB2, ZSCAN20, ZSWIM5, ZYG11A, ZYG11B, ZZZ3
Column: pone.0215495.s005.xlsx-Background-ENSG00000186092
Caption: TFs present in at least half of the promoters. Underlying data are provided in **S3 Data**  IFNβ promoter enrichment data.IFNβ promoter sequences, human background genes and CiiiDER enrichment results are provided.(XLSX)  Click here for additional data file

Paper: PMC6726224
